Paper: PMC5832415 (part 2 of 2)
Source: Rummagene, which extracts columns of genes from supplementary tables. Genes are given as human symbols even where the study used another organism, and not in the table's order.

Column: elife-31756-fig5-data1.xlsx-Sheet_1_Full_list-Unnamed_18
Caption: 2378 pSMAD1/5 peaks and 2440 SMAD3 peaks identified in response to TGF-β after filtering (**Figure 5—source data 1**)  ChIP-seq datasets
Genes (1264): CSF3, COL6A3, FADD, JMJD6, KLHL26, NTSR1, ABTB1, POLR2B, SPTB, CLCF1, HDDC3, TRDMT1, RRP36, LYZ, TUBD1, COX4I2, IGF2, NKAIN4, NUAK2, CCN4, CXorf38, PHACTR1, TMEM184A, HCFC1R1, ENSA, KANSL3, PTPRN, CXCL12, OPCML, UBE2B, NPC1L1, EIF2S1, WDR25, TNFRSF11B, SDHB, SLC6A1, BLM, TTLL1, ARHGAP18, GADD45B, ICE2, SMIM43, EXOC6B, SNRK, GBE1, TFIP11, STPG4, SECTM1, BCAM, ADAMTS10, SLC5A5, LIPG, TDO2, MYLK2, MALSU1, CYP1B1, SSTR4, GATA3, TAF3, PGLYRP1, DMXL1, FBXL14, PREPL, ELN, AANAT, DLGAP2, MAP1LC3B, PDAP1, ID1, CLDN14, BCAS1, SPP2, GHSR, NCR2, PECR, EIF3A, GRM6, CLDN20, ITPR2, SRRD, FBXO7, LONRF2, GTF2H5, AFDN, SPC24, PSMB7, APLP2, COL4A1, KCNJ5, CHST15, FANCL, ITGB1, SMYD4, PITPNB, APOLD1, UGCG, SH3TC1, ZCCHC24, NTRK3, DNASE1L1, APAF1, RSPH9, ANXA13, ITGB1BP1, TM2D1, LIF, TSR1, VAPB, PXYLP1, SUSD4, SLC5A10, SLC2A7, UBE2E2, FOXN3, TMEM212, CCDC43, COA6, ERH, RPS13, VHL, SLC6A8, TFAP2D, FRMD8, CGB7, PCK1, B4GALT5, ATXN10, UBL7, DOK3, TBL1X, PTPA, SLC12A8, RAD1, RPL27A, UBE2T, LRSAM1, LIMS2, CHRNA1, SMAD7, ADAMTS6, KCNH1, SCAF4, POLR2J3, LRRC30, BIRC3, PGC, ADGRG5, COBL, INHBA, CDC14B, TSLIG3A, RAD23B, COL8A1, RPUSD4, TK2, SLX9, NET1, ZNF691, IRX6, MMP20, SYCP2L, ZDHHC6, MCRIP1, NTMT1, TTLL11, SPEN, ANXA8L1, PRKACB, METTL21A, CYBA, ERCC3, SRPK1, ABCD3, PTCD2, NSFL1C, PALM, PIGC, TSC22D3, TNFRSF6B, ANKRA2, CBR3, ZNF620, ADD2, ZFAND3, FERMT2, FZD8, SSX4B, POLD2, PCYT2, USP10, NUBPL, PACSIN1, NRP1, SPOCK2, NPR3, GMNN, CDK5, TRPM8, MRPL14, THNSL1, CCKAR, SLC39A11, MTBP, CNN3, LCE5A, NOG, IL3, ALCAM, UBC, APBA2, F2R, GINS2, ERCC1, PDHA1, ZDHHC17, RBM22, MUC17, STC1, NR2C1, NPC1, UQCC2, SLC22A5, ITPR1, RCC2, BYSL, ELK3, SCGB3A1, COL1A1, PFKFB3, MTNAP1, PIK3CD, VENTX, RFESD, AGPAT3, UHRF1, NMNAT2, AP1M1, ALDH7A1, HLF, CCDC197, NAGS, ZNF674, SDCBP, IGF2BP1, CDCA4, TIGD3, MAPK14, CFAP52, ITGA1, PKNOX1, GPBP1, IRF4, CCT2, TRRAP, GOLGA3, CBX2, SVOP, RBM19, ELF5, LAMC2, ZNF281, MEP1B, MAPK8, NDFIP2, C2orf76, UNC5C, C10orf90, SLC41A2, CISD3, AKT3, USHBP1, PTGER2, FAR1, HTRA3, NAP1L1, UBE2D4, PARD3B, GSK3A, SLC66A1, TIMM22, TSHR, LGALS9B, NIPAL4, FOXI2, MFSD12, CYP2S1, CTNNBIP1, MTCH1, KCNIP4, ISCU, FAM217A, TBC1D2B, NAALADL2, TLK2, RAB23, SELE, GFM2, CYTH1, DLX4, DDAH1, SLC71A2, MTM1, FAM180B, CYRIB, CACNA1G, APMAP, CREB3L4, CACNB2, SACS, VPS13D, KNCN, ATOX1, CLIC5, UTP6, CSRP2, GATA6, NR3C1, ZNF805, YIF1B, GPHB5, P2RY1, TENM2, LRRC8B, NT5C, SNRNP48, H6PD, TPCN2, SFT2D1, LGALS3BP, DHX9, TRAF6, SNAI1, C9orf50, FAM185A, NACC1, RIMS4, MKI67, ABLIM2, HIC1, COLGALT1, LAMB3, ARG1, IFT74, RAB17, EHD1, CDH23, GRIP2, NSMCE2, LTO1, TSHZ2, SOX30, HAS1, GNG12, PLEKHG3, NLN, ATAD2B, SNAI2, MAP2K3, TMEM106B, DHRS2, BUD23, ENTPD8, RPL8, GLRA1, KCNQ4, MUC7, SGSM3, LRIG2, BRI3, TPM1, KRTAP2-2, NAIF1, CREB3L2, TNNC2, CNIH4, PYGB, TACR2, CD74, GRAPL, DLG5, SCD, AAGAB, ZNF365, CRYAB, VSTM2L, ZNF692, PAX6, ACOX3, LRRC74A, HGD, SLC38A4, CDYL2, MYH13, LYL1, TSLIG2, IQSEC2, CD83, CCNJL, TCEAL1, OR1D5, OC90, PARD3, SUCO, ANKRD33B, RBM24, ZNF804A, LMO4, KRT7, DOLK, ADA, CDC20, GALC, CAMK2D, RERE, ARGLU1, GPR135, PPP2R5A, TMCC1, L1TD1, RHOBTB1, TMEM63A, CNOT6L, MEAF6, OARD1, ACY1, CLDN4, CGB1, BNIP1, SLC24A4, FHAD1, ARHGAP12, LYPD3, UBE2K, DRD5, HEPACAM, CA5A, HPCAL1, VGF, CCDC83, RAB1A, RNF216, GPRIN1, FER1L6, CGB2, NGEF, ALDH1B1, TRIP13, SCAMP5, GDA, OR2B6, KCNA1, TWIST2, FKBP2, UGT1A10, SH3GL3, CYCS, SCLT1, CTTN, MTO1, RGS6, CBX8, BCL7A, CTNNB1, SLC25A13, PDGFRB, TRMO, FAM78B, RAB12, C1D, OXTR, CEP57, MT3, SERTAD4, CD40, ZMYND8, RNPEP, STK17A, GPR20, EOMES, ENAH, IL1B, YOD1, CMTR1, KDM1A, PLPPR5, DCAF10, CD58, MCAT, CCDC82, TG, ZNF778, TMEM59L, ZNF700, DEF6, PROSER2, PGM1, OSM, SLC16A13, WDR20, CARD14, POLR2J2, STPG1, SMYD2, LMF1, SOHLH2, THBD, CDNF, CYP27C1, SYT12, TRIM43B, POLR3A, ZMAT3, PDHB, NWD2, GUCA1A, PLXNA4, TFEB, CLDND2, COPB2, CHRM4, DNAJB6, MYBL2, SC5D, TACC2, CCDC24, ETV7, ADGRB2, TMEM218, EML1, TTC21A, DERL1, ARHGEF19, HYCC2, NOC2L, PPFIA1, ATG10, EIF2D, NDRG1, CTRB1, F11, FAM199X, GAP43, TTYH3, TFCP2L1, NCOR2, RBP7, CRP, MRPL1, FAM181A, DOK6, RBMS3, RRP1B, VWA2, SYT14, YARS2, MORF4L1, GADL1, HHIPL2, DAND5, RIMS1, BBOX1, DGLUCY, ZBTB16, FEZ2, COMMD9, KRT81, ZG16B, LMBRD1, SAMD14, BCL2L13, DNAH2, DIABLO, BTBD9, EGR2, BOLA2, PLD6, RNF212, TRIM65, BBC3, UBE2D2, CLXN, SUB1, ATIC, LPIN1, SWI5, LGALS2, MSH3, PKD2L1, RAVER2, HM13, C5orf46, CRIM1, DAZAP2, CCNK, P3H4, SLC6A3, KCNJ16, TMX1, ATP6V1E2, CNBD2, FOSL2, PLCXD2, GALK1, FOXD1, ANAPC13, KISS1R, GUCA2A, GPR132, HSF2BP, GBGT1, PRL, DEAF1, UPF2, EIF3I, PSMG1, TEX35, KIAA1958, CABLES2, IGFN1, MFAP3, PLA2G1B, LARP1B, RPRD1B, DNASE1L3, RFC4, PP2D1, DLGAP1, RIPOR3, C16orf95, UBQLN1, PLK3, CLDN16, TNIP2, EIF5B, PPP1R13B, BHLHE40, PRDX2, B3GNT2, SSUH2, PDYN, QNG1, TGFB2, DIRAS1, CCR7, SLX4IP, HAS2, TFB1M, AQP3, PTH1R, ELMOD3, C11orf86, MFNG, MGAT4B, ASTN2, TMEM270, FGD4, TTLL9, RPL35, NFX1, FSIP1, DHRS7B, TIAL1, FAM107B, OSBPL8, NSUN7, MNMIP1, SLC35B2, ACSS3, ADGRD2, MKLN1, ISCA2, ODF1, CEBPB, CALML3, UQCRC1, NSMCE1, MXRA8, SRSF3, SLC6A9, UCHL1, KIF24, ABL1, RMI2, ACACA, JPH2, ARL13B, ACTR2, LRRC32, PARK7, WDR27, IL12RB1, CST6, BABAM2, LARP6, SPINT2, TCEANC2, PLA2G10, CCDC85B, OCLN, CRNKL1, EPG5, LAT2, FYB2, NT5C1B, UTP15, KCNMB4, RGPD1, CLTC, CSNK1D, TMEM50B, TRMT9B, PSD, ASB13, RBPJL, FOXD4L4, TTC7A, AUH, TNFRSF21, CARD11, GMDS, SVIL, ZSWIM7, RTN2, CCNL1, PWWP2A, IL4R, KCTD6, YPEL5, RAD51B, CDK17, CRYAA, CCDC7, RASD1, PRSS57, CPT1C, MRPL42, IRF2BPL, MRC2, BTBD10, CACNB3, TMEM255B, SPATA2, MRPS18C, SNX14, ANP32A, TMEM235, ST8SIA6, PKD1L1, SORL1, RNF186, CHCHD3, ZNF438, NAT10, TTC39C, TTC8, LOXL1, HAUS1, DENND2B, SPDL1, ETV6, KIAA1755, CCP110, IRGQ, SLC2A10, UBE2Z, CA6, GJD3, SH2D3A, CATIP, ADRB2, AP2A2, IFT80, MFHAS1, ACOX2, WDFY3, RPL12, C4BPA, ERO1B, ANKS1A, ATP6V1C2, FRMD6, BST1, PRSS2, RRP15, TMEM268, PPIL1, TIGD6, MTHFD1L, ARFGAP3, USP47, FGF1, ARSB, CORIN, HORMAD2, POMT1, ACAP2, RPP40, AKNA, QRFP, PLD4, ERC1, UTS2B, RHAG, CCDC124, AP3M2, R3HCC1, IL31RA, TPO, DNAJB12, CLIC4, ENPP1, TSPAN13, PRPF18, FBLIM1, HELZ, HSPB9, PUM2, CAMK1G, SLA, BEGAIN, FARP1, NGF, MICAL2, BSX, FPGS, VAV2, CHGA, ZNF30, USP6NL, IGSF9, TTC9, MVB12B, SPOPL, EFCAB9, C14orf93, FCHSD2, IGHMBP2, EPS15L1, ZNF527, MED21, PSMD1, MBOAT1, DUSP10, ST14, CCER1, CNIH1, CNN1, NPHP1, CPAMD8, LRFN4, ANKH, PLA2G4E, RPS24, TESMIN, TCOF1, EPB41, MUC13, RND3, THADA, SHANK2, MRPS10, TBCD, BMP4, CYSTM1, BCL9L, NRGN, TP63, FAM209B, FAM25G, PDGFA, ISLR, ACTN1, NFKBIZ, SIM2, USP20, LY9, TMEM44, HS1BP3, RASD2, GREM1, THUMPD2, LAMB4, MIIP, MICALL2, SEC14L1, KCNN4, LYPD5, NDUFB7, PRKCH, FOXC2, ZBTB34, R3HDML, MAP3K8, FEM1A, SPON1, RNF182, BDH1, HYDIN, KIAA0586, IGFBP1, OR11H12, MATCAP2, TP53I11, CRAMP1, C10orf120, GLTP, MTPAP, RPP30, SLMAP, GFRA1, NTHL1, APRT, PRKCI, DCLK3, ANXA10, CCND1, LDAH, ZNF143, NFIL3, GDAP2, SEPTIN10, CCR6, SERPINB1, SYN1, PTK2, TRIB1, HMGXB3, RALBP1, KRT9, SLC19A1, USPL1, ATG7, RAP1GDS1, LRMDA, ADRA1D, HS3ST3B1, MYL4, FARS2, RPL13, APOBEC3H, SGCA, CHAF1B, NCBP3, SMARCE1, TES, TONSL, CHCHD5, COL26A1, SALL4, MOCOS, ARCN1, GOLGA7B, TRIM56, COMP, FSCN1, GRP, ADARB1, CIB2, PUM3, TULP1, VEZF1, TXNRD1, SV2C, PRDX5, ZNHIT6, SMIM13, CACNG8, ADH5, TGFB1, S100A14, GPAT4, RASAL1, BOD1, DYNLT1, IL17B, FOXS1, S100A16, RCVRN, PCDH1, SLC23A3, PSRC1, ULK4, GPER1, SFSWAP, NKX3-1, PRKCZ, RBMS1, ZNF638, MFSD1, TNC, CDC6, TMEM170B, CNOT4, NELFCD, EDN1, ZC3H15, TMEM217, PPP1CA, TTC32, VKORC1L1, DROSHA, CST1, TM2D2, METAP2, HAMP, DHX38, HSF5, MOCS1, SERPINA4, DNTTIP2, VSTM1, RFLNA, DEPP1, ABCC11, GNLY, PODN, ANXA8, BEAN1, AREL1, TOMM20, DOCK8, SLC25A37, PROM2, CDC123, ROPN1L, SLC30A1, CCNH, SLC45A4, ADTRP, HMHB1, DNAJC7, ERG, DBX1, THRA, TGM2, EPB41L4A, PGPEP1L, RBM33, TOR1A, OXCT1, ANAPC1, IFI44, KRTAP5-6, GSG1L, FSCN2, MRPL33, CSNK1G3, OAT, POLR1G, C9orf152, TEAD1, ANKFY1, ARL6IP5, ARL8A, SOST, MSRB3, ZNF488, DHX8, CATSPER1, TRIP10, RER1, MDGA1, CIAO2B, LARP1, RTL6, FBLN1, ADGRV1, ASXL1, CPNE5, UBR4, HSPBP1, ERLN, APOL1, RHEX, IL15, ZFP36L1, MRPL37, DTNBP1, PAX3, TXN2, MLH3, DZIP1, FSAF1, CCDC3, GTF2H1, GDNF, CDH3, SLC45A2, BLOC1S5, CENPK, MEGF9, RGS18, PHF10, C17orf58, ARFRP1, ACAP1, ACP2, C5orf63, CCDC34, HIF1A, ZNF677, VCF1, MAP3K13, HTR5A, ADCY8, RGS19, SFTPC, CINP, ACTMAP, HK1, SPATA31A1, RPTOR, ZSWIM8, AFAP1, HIVEP3, PDGFB, SLC1A2, CCDC81, RUNX1, TRIML1, FANK1, PRKCD, C1GALT1, SWAP70, VTI1A, RNLS, ATP13A5, ADAMTS15, NFRKB, C5orf47, STOML1, BRAT1, RIGI, CSGALNACT1, FAM43A, PITPNM2, WBP2, GGA1, SLC38A8, NEURL1, CRACR2B, STBD1, FBXO47, CAT, PRXL2A, ATXN2, PRLR, LCP2, AGPAT2, ADAM10, SRP68, NEK2, SAMD12, DLX5, IRS2, MYC, SOX4, NAB2, TSHB, NRDC, MAP3K7CL, GMPR, PEF1, PTPRC, TBC1D8, NUFIP1, LRRC25, CAV3, GTF2IRD1, GCC2, PFDN2, CCDC127, PARP10, EFHC1, SLC7A7, RXRA, UNC5B, CHIC2, PRDM11, GRAMD4, EPM2AIP1, ATP2C2, MMP24, CRYBA4, FOXP1, P2RY2, BRME1, BANP, CEP128, TBPL1, EFCAB7, TMEM80, EMC7, DMAP1, WASF3, CD59, ARHGAP28, ELMOD1, BRD3, CKAP4, TMEM238, ATOSB, GNG7, VSIG10, KPNA2, HASPIN, PRR12, PACRG, DCAF5, ENTPD6, PDCL3, SPMIP2, USP39, SMIM29, ATP9A, TSC22D1, FAM168A, ZNF706, CEACAM16, CALY, HNRNPR, HEXIM1, CHMP3, TSPO, DCTD, CBR4, CTIF, SYPL1, CXCL13, KDM4B, CSF1R, BCLAF3, CASQ2, RHOBTB2, ZSWIM4, ETFA, HHIPL1, ST3GAL5, PSMA1, SNX19, PTBP3, TMEM120B, MXI1, AKR1B15, TMEM63B, SLC28A1, ZSCAN30, ANTXR1, VEGFA, PTPRS, ZWILCH, ACTL10, ABI2, POLG2, ID4, MOGAT2, DLX1, EXOG, RPL3, PGBD5, WDR33, NDFIP1, RPLP1, CSMD2

Column: elife-31756-fig5-data1.xlsx-Sheet_2_Top_100-Unnamed_16
Caption: 2378 pSMAD1/5 peaks and 2440 SMAD3 peaks identified in response to TGF-β after filtering (**Figure 5—source data 1**)  ChIP-seq datasets
Genes (73): A4GALT, ATOH8, KIF18A, FRG1, ZNF165, PGCKA1, EFHD2, AFF3, IL21R, CUX1, KDM8, ID3, ADGRB3, SAE1, ZSCAN20, PLEKHG4B, SPRY4, CEBPB, DNAJB6, RHOBTB3, PFKFB3, PLXNA4, ADAMTS8, EIF4A2, SORL1, CDK5RAP2, ID1, MYO1F, MTCL1, ANXA8, FKBP1A, DAAM1, CDON, SLX9, ZNF839, TULP4, SMAD6, ID4, BIRC2, PITPNM2, TTLL11, CD38, DUSP10, USP12, STOML2, GRAP, N4BP2, SOCS2, DHRS3, GCGR, RALGDS, HSD17B12, FRMD3, ZNF570, UCK1, NRP1, RXRA, LIMCH1, HK1, RIN2, B4GALT5, MPRIP, ZNF367, AFAP1, FOXP4, PPIL1, PTPRJ, MALL, JTB, IER2, GRAPL, TMEM101, SLC29A3

Column: elife-31756-fig5-data1.xlsx-Sheet_2_Top_100-Unnamed_18
Caption: 2378 pSMAD1/5 peaks and 2440 SMAD3 peaks identified in response to TGF-β after filtering (**Figure 5—source data 1**)  ChIP-seq datasets
Genes (70): CDH23, ARHGAP26, ALG9, ITGB1, IL21R, NDUFV2, CTRC, SACK1G, DHRS4, AADACL4, ANAPC11, SPATA9, NUP160, RALGDS, APBB2, PHC2, ZNF414, ADAMTS15, STX10, REV1, JKAMP, GPR12, DLK1, SIRAL1, TSPAN15, MPRIP, SMAD6, NAA20, ZNF839, SH3TC1, TMEM181, TAF9, UVRAG, E2F2, SEMA7A, SLC39A1, FBXL5, HABP4, FAM78A, PGCKA1, BIRC2, COX4I2, SLC9A8, LRRC14B, E2F3, SLC1A4, SDCBP2, COL5A1, MORN5, SPDYE1, ZNF569, PYY, RWDD3, FRMD3, ID1, ALKBH3, MNX1, PEDS1, PIGO, ZNF488, C6orf89, COL19A1, CUX1, TNFRSF13B, CYB5R3, GRAP, TMTC2, DUSP10, POFUT2, UBASH3B

Column: elife-31756-fig5-data1.xlsx-Sheet_2_Top_100-Unnamed_20
Caption: 2378 pSMAD1/5 peaks and 2440 SMAD3 peaks identified in response to TGF-β after filtering (**Figure 5—source data 1**)  ChIP-seq datasets
Genes (74): GBGT1, RAB12, MTCH1, GNLY, MRPL42, VPS13D, UBQLN1, NCR2, ST14, EIF5B, UCHL1, RAB1A, UBE2K, ANXA8L1, DNAJB6, CRYAB, COL26A1, WDR25, TACR2, WASF3, SC5D, SPATA2, CCDC127, PLD6, NAGS, MCRIP1, ATOSB, BIRC3, DHRS2, GPR135, FGF1, ANXA8, NWD2, CSMD2, NACC1, LMBRD1, UBE2D4, RFC4, ZWILCH, TTLL11, MBOAT1, OCLN, MOGAT2, RFESD, ST3GAL5, OR2B6, CINP, SLC5A10, ID1, HM13, CRNKL1, NSMCE1, MEGF9, CHCHD3, HHIPL2, CDC14B, BBC3, UNC5B, SNAI1, LCP2, GTF2H5, FAM180B, POMT1, ZNF527, IL4R, CREB3L4, NPHP1, FHAD1, BST1, ACSS3, NRP1, ARFGAP3, RPUSD4, ADAMTS10
